Gene lists read by software from the paper's tables and supplementary files (Rummagene). Names were converted to human gene symbols, whatever the organism studied; row order is not kept.

Genes (14): ACTB, B2M, CYP51A1, HMBS, HMGCR, HMGCS1, LDLR, RPL13A, RPL32, SCD, SREBF1, SREBF2, TBP, YWHAZ
Column: VCO-24-769-s001.pdf-1-SpeciesTargetSequenceGene_ID

Paper: PMC13745621
